Source: Rummagene, which extracts columns of genes from supplementary tables. Genes are given as human symbols even where the study used another organism, and not in the table's order.

Genes (324): CD83 RPL39 ARL6IP5 FXYD1 LEFTY2 CIRBP LIMA1 RBBP6 TXNIP IRS2 RAC1 CPXM1 EZR SPINT2 NME2 CD99 SERPINF1 SCGB2A1 MT-ATP6 PIM3 MT-CYB TIMP3 ASPN CYBRD1 CCDC71L MEIS2 ZNF106 CFL1 RPS4X CTHRC1 PRELP CPQ MT-CO2 RPS17 CCDC80 NDUFS5 S100A10 PSAP CXCL12 LUM CD81 ADH1B CTSK RPL26 COL14A1 FSTL1 RAMP1 SPARC AEBP1 MT-CO1 LGALS3BP NFKBIZ GNAS PDLIM3 NFIA RPS26 ATF3 HSPA1B MATN2 HSPA1A BGN HLA-B ITM2B FKBP1A MYL6 C7 SRSF7 IGF1 RAP1B XBP1 LUC7L3 ABCA8 MGST3 CDK2AP2 COL6A2 DNAJA1 COL18A1 ALDH2 DUSP1 PMP22 IFITM3 DDX17 PI16 CITED2 PTGIS IER3 TNFAIP2 TXN CUX1 CFD SVEP1 PIK3R1 SLIT3 MIF RPL10A GADD45G S100A4 CTSB YBX3 GPX3 PNISR SOD2 GSN THBS2 RPS18 DDIT4 LHFPL6 KRT19 RPLP0 RPL36A SFRP4 TNXB RPL28 MT-CO3 WFDC2 RASGRP2 ARID5B RPL18A LY6E CD24 PRLR TGM2 C3 FOXO1 RND3 SEC61G GEM IGFBP3 PDK4 SPARCL1 DDAH2 RARRES2 NPW C12orf57 NFKBIA RPS5 SFRP2 ITM2A ADAMTS5 PTGDS HSPA5 ID4 PDIA6 PLIN2 PAEP COL1A2 TACC1 PFN1 ALDH1A1 DCN VIM TSHZ2 RPS3 RRAD APOE HINT1 EIF4A1 PPP1R15A NFIB CALR NBL1 NFIL3 CALM1 PLAC9 TFPI2 ACTB PBX1 BASP1 CEBPB VCAN IGFBP2 HMGB1 IGFBP1 MYDGF RPL12 SELENOP GPNMB LRP1 PRXL2A PPP1R14B SGCE CFH TMEM37 EIF5A CRABP2 LEPR TNFAIP3 RPS14 MMP11 TM4SF1 TSC22D3 N4BP2L2 MT2A ADAMTS9 APCDD1 PLTP RHOB DKK1 FGF7 C1R TCF4 CCN1 ZFAND5 RPS24 IGFBP6 MRPS24 COX6C PRDM1 NFIC SPRY1 SERTAD1 RPL3 COL6A1 KRT8 SLPI SSPN GADD45A B2M PDLIM1 NUCKS1 LAPTM4A TWIST2 HBB CXCL2 SSR4 NPC2 TUBB4B EMP1 KLF6 PDLIM4 CST3 CRYAB RPL7 ADISSP IGFBP5 SLC2A1 IFI27 PLPP1 CLDN4 PTMA KRT18 MANF THY1 ADRA2C GNG11 RPL17 MGP C11orf96 JUND TRIB1 FBLN1 MXRA8 MAP1LC3B OLFML3 SRSF5 WTAP COL6A3 WSB1 EID1 GPC3 ADIRF ULK4 OSTC SFRP1 PODN EMILIN2 MBNL1 RBP1 CCN5 TSPAN4 ARC DPT ABI3BP PRRX1 OGN S100A16 PCOLCE RPL8 SRPX PDGFRL AHNAK PAGE4 COL3A1 GNLY COL1A1 PPP1R14A MRC2 RPL29 RPS2 MFAP4 BTG1 FCGRT CLU C1S NR2F1 TMSB10 HBA1 SON LITAF INAFM1 TIMP1 PNRC1 CXCL8 FTL ID3 S100A11 ZBTB20 MT-ND5 EEF1G ACTA2 PGRMC1 HBA2 WNT4 SOCS3 RPS7 YBX1 RPS19 RPL4 MYL9 SAT1 C1QTNF6 TOMM7 CD55 CDKN1C
Column: 41467_2026_74593_MOESM4_ESM.xlsx-S_Data_2-Unnamed_4

Genes (365): LTBP4 MYL12A MYL6 RPL38 PARM1 SRSF3 SFRP1 KRT18 ATP6V0C NEU1 EIF4A3 UAP1 ADIRF KDM6B RPL13A DDX39B TENT5A TMSB10 PDIA6 MCL1 ID2 PAGE4 GADD45B RRAD RPL37 CCDC80 MYC C3 DUSP1 HSPA9 DDX3X TM4SF1 HOMER1 RPS20 HSPA6 CDKN1C RPL27 TFPI OSER1 EEF1G PPP1R14B BRI3 FKBP2 DNAJB4 ANXA1 S100A6 DNAJB1 ADAMTS1 TCP1 ITM2B SERPINF1 SLC2A3 IRF1 TMEM35B SPARC SQSTM1 TXNIP RPS26 DDX5 UBC WTAP KRT19 TSPO COL1A1 ZBTB16 HBB CEBPB PWWP3B SLPI RBP1 C1QTNF6 PAEP HERPUD1 CRYAB JUNB ARL6IP1 IFRD1 CAV1 DNAJA4 UBA52 IGFBP2 IGFBP1 ATP5F1E MRPL18 H3-3B TRAPPC5 MT-ND4 SLC2A8 EIF4A2 OSR2 MYL12B CYCS GAPDH HNRNPA2B1 AOPEP CNN1 EIF1B MT-ATP6 GADD45G OST4 GPX3 EIF3E CFD IGFBP3 SOCS3 THY1 S100A11 HLA-A GNLY EIF1 PRXL2A P2RY14 S100A10 RPL17 SERTAD1 PCOLCE FOSB CCN2 CCL2 NGRN PNISR SELENOP GEM ST13 REV3L TXN PLPP3 ZFP36L1 ATP5MK PPP1R15A FBLN1 ANTXR2 RPL36A ZFAND2A RPL23 SOD2 CD99 WNT4 LGALS1 SAP18 P4HB H2AZ1 SAT1 HLA-E CFL1 CACYBP PSD3 FBXO32 CST3 CD248 RORB MMP2 RPL41 RGCC SEC61B SSR2 CD9 NME2 RSRC2 CD83 NR4A1 NDUFS5 RPL37A RPL27A MMP11 CHORDC1 EGR1 HSPA1B TIMP2 EIF5 CXCL8 CIRBP RPS18 PDLIM1 EIF4A1 C11orf96 TMSB4X CD24 SEPTIN2 INTS6 HSPH1 MYADM ID3 SEMA5A DNAJA1 CLEC2B TUBB3 RBBP6 PTMA S100A16 SCGB2A1 MT-ND4L UBB MIDN MAP1LC3B NFKBIA HEXIM1 BAG3 JAZF1 RGS16 VCAN ZFP36 ZC3HAV1 SFPQ CD74 AKAP12 GNG10 TIMP3 HNRNPU CIAO2B MT2A BTG1 FAM133B PLEKHA5 TLE5 IGFBP4 CCN1 SRM CALR TAGLN KLF6 IER2 HOXA10 WFDC2 COL1A2 STAT3 KRT8 C1orf21 HBA1 AASS SLC38A2 NBL1 IFI27 HSPA8 CSRNP1 UBL5 TCEAL9 GNAS SRSF7 RHOB EIF5A MIF ACTA2 GABARAPL1 RPS29 APOE SEPTIN7 MYDGF TCEAL4 JUND MRPS24 FUS CCDC71L MGST1 SEPTIN11 KLF4 GPNMB MARCKSL1 CDKN1A DNAJB6 LUM RSRP1 PDGFRA UBE2B ATF3 SPINT2 DYNLL1 CNBP RPL36 MANF COL3A1 LAPTM4A CCNI SERF2 IGFBP6 GPRC5A MDK TGM2 FOS NPM1 CYP1B1 JUN COX6C RBM4 IRS2 BRD2 CLDN4 EGR3 HSP90AB1 RAMP1 SDCBP MYLIP IGFBP5 ARID5B PLEKHH2 CCNL1 RNASE4 GSTP1 WSB1 CLIC2 HBA2 HSPA1A SSR4 MORF4L2 SEC61G PRDX5 MITF MT1E RAC1 YBX3 SRSF2 TIMP1 GABARAP RGS2 CXCL13 RPS28 MICOS10 FTL SFRP4 TOMM6 BCL2 HSPB1 NFKBIZ RBIS DDIT4 PABPC1 BTG2 UBE2S AMD1 ASIP LRRC75A OSTC CLU ANXA2 ARIH1 CREM APOD CD81 SLC3A2 RPL31 MME ADRA2C RASD1 SGK1 CALM1 HSPD1 HNRNPA0 RNASEK EIF1AX GPBP1 EMP1 CD63 FKBP1A HSPE1 NAMPT CXCL14 RPL35 IFI16 MICOS13 H2AX PBX1 HSP90AA1 SPON2 CD151 HNRNPH3
Column: 41467_2026_74593_MOESM4_ESM.xlsx-S_Data_2-Unnamed_5

Genes (499): EEF1G NAA20 APOE HBB SERF2 IGFBP5 MT1E FTH1 TNFSF10 MICOS10 HLA-B TCEAL4 CIAO2B SPARCL1 RBBP6 CXCL1 CDKN1C UBC FN1 H2AZ1 COL8A1 TPI1 HLA-A NFIL3 RHEB CDH2 RPL34 IER3 NDUFB1 RARRES2 LGALS3 SYF2 MXRA8 MRPL33 TRIB1 SEPTIN7 HMGB1 WNT4 OSTC RPS21 SPON2 RGCC WFDC2 TSTD1 POLR2L ULK4 FBLN2 JUN PFN1 OAZ1 CPB1 EMP1 DCN UBE2V1 MT-ATP8 NSA2 PLPP1 VCAN ADIRF AREG TIMP3 CFL1 SPATS2L LRP2 PLAAT3 PLOD2 RPL3 ENG CLIC1 RPS17 APOD RARRES1 CD248 IGFBP4 CTSB TXN TCIM FKBP2 B2M RPS27A MYDGF RCN1 RPS28 GSN IFITM2 PRG4 CLU NNMT CALU BNC2 S100A4 CHCHD10 RPL29 RPS26 UQCRB EIF5A SLC5A3 RPS2 IGFBP7 LAPTM4A PDLIM4 HSPH1 BAG3 SLC3A2 TOMM6 EIF4A3 RPS12 DYNLL1 ST13 CCDC80 ITLN1 SPTSSA BASP1 NAP1L1 TLE5 PDIA6 YBX1 RPL7 MST1 SPCS2 FERMT2 COPE MICOS13 HSPB1 NID1 COX7C RPL23 MT-ND3 LRPAP1 HSPA1A RHOB ATP2B1 OSR2 ATP1A1 INAFM1 MMP2 RBP1 NCOA7 PPP1R14B SFRP4 RPS29 RPS27 PDLIM5 PLIN2 TGFB1I1 UQCR10 ARC EZR SON CDK2AP2 CLDN1 CFB HBA2 CXCL2 C3 FOS IL18 COX6C S100A11 FOSB TFPI2 IGFBP3 HINT1 RPL14 UBXN1 RPS9 ICAM1 COL6A2 GABARAP BIRC3 TUBA1A KDELR2 ZFAND2A CALR MYL6 MXRA7 RPS24 NME2 ATP5ME SPSB1 COL3A1 EDF1 CEBPB PRLR TOMM5 TWIST2 SNRPB S100A16 TJP2 RASGRP2 RPS25 CALM2 GNG11 BSG RORB IER5L KRT10 EIF5 SPOCK2 IER2 RPL36 SAP18 MGP RAP1B HSPA1B HP ESR1 LMNA TUBB4B RPS3 SCGB2A1 ACTB SPRY1 IGFBP1 SPHK1 HSPA8 ADAMTS5 RABAC1 HSP90AA1 S100A13 RPL41 SERTAD1 RPL19 DKK1 GADD45G CTSK ATP6V0E1 EMP3 HAS1 TAGLN CYSTM1 TAGLN2 PODXL APCDD1 TGM2 MYH10 MZT2B HLA-C GEM SOCS3 VIM TIMP1 ISLR F3 ATP5F1E H3-3A SLIT3 DEK RAMP1 RPL8 RBM39 GLIPR1 DNAJA1 BTG1 ALDH1A1 RPL17 KLF10 AXL SLC2A1 PCOLCE SSR2 MTCH1 CPE CCDC71L LY6E TPM4 UBB BRI3 CRYAB BST2 JUNB VMP1 CRIM1 SULF1 PDLIM1 CRIP1 SMTN CLMP ADISSP CCN1 SF3B5 HEG1 SLPI MAP1LC3B TOMM7 ADRA2C CD44 MFGE8 COL1A1 GPX4 ARF1 NUPR1 C1QTNF6 SERPINH1 RPL32 EIF1 DAB2 PALM2AKAP2 CNN1 ACTA2 TPM2 KRT19 IGFBP6 CD81 GSTM3 LEFTY2 SRRM1 TBX3 RPS20 NFKBIA COMMD6 HMGN3 ARPC2 RPL10 RASD1 KCTD12 NR2F1 CD9 SPRR2F PTGIS CTSC EMILIN2 TMEM37 RPS14 ACTG1 ARPC3 RPLP0 MT1X AHNAK GAS1 RPL36A SEMA3C FBLN1 CRISPLD2 CD83 PCBP2 ZEB1 GNLY CALB2 UPK3B RPL27A FKBP1A GPX3 CST6 MT-CYB CFH IFITM3 RPS4X LITAF CFI GAPDH SDC4 PIM3 XBP1 MTDH SLC6A8 PSMD8 RTN4 GADD45A SH3BGRL3 CPA4 YBX3 DNAJB1 RPL22 TXNIP SERPING1 GUK1 EFHD1 COL6A1 RPS8 ZBED11 SEC11A SBSPON LGALS1 KRT18 C11orf96 CST3 MT-ND1 ABL2 IGFBP2 RPL24 CLEC2B VCAM1 RPLP1 HSPB6 ANXA3 DUSP1 NFIA GNAS HSPA6 C19orf33 CLDN15 DDX17 RPS23 ARF4 CCL2 NPW CCND2 MRPS6 RAC1 ECRG4 SELENOM SEPTIN2 PPP1R14A PCP4 MIF PTGDS SDF2L1 KTN1 RPL6 RND3 TWIST1 ARGLU1 NUCKS1 CALD1 CKB MSLN COL15A1 GSTP1 REL P4HB KRT7 BCHE UACA RBIS PPP1R15A KRT8 FTL ATP5MK KLF4 CFD AHR PPIB SPTBN1 CD24 RACK1 H3-3B RPL39 PLAT TCEAL2 S100A10 JUND MDK CXCL14 RPL37 RPL38 ALDH1A3 SSR3 PROCR EVA1B BHLHE40 RPS5 MT-CO3 LAMB1 SERPINF1 RPS6 PRDM1 PRXL2A RNASEK SLC25A6 HSPA5 MT-ND4L RRAD APOC1 CD55 PAEP PDLIM2 TM4SF1 MANF NDUFC1 ERRFI1 MYL9 MT2A SELENOK SEC61B PKHD1L1 RPL31 NBL1 FOXO3 SGK1 SSR4 CLDN4 CCN2 PRDX1 RPL12 RPS11 PDK4 PGR NFIB DBI EIF4E LMAN2 CPXM1 RPL26 CXCL8 MMP11 PRDX5 CD63 LAMA4
Column: 41467_2026_74593_MOESM4_ESM.xlsx-S_Data_2-Unnamed_7

Genes (465): TMED2 CDK2AP2 TNFAIP3 MT-ATP6 SSR2 TAGLN HAS1 RRAD RPL18 RAB34 AHNAK SRGN SF3B5 CDKN1C IGFBP6 GEM CTSC ADAMTS1 CXCR4 CALR TXNIP HES1 RAP1B IFITM1 SAT1 GOLGB1 ADAMTS5 SRRM1 NKTR TPM2 MICOS10 COL1A1 SSR3 RPS28 MT-ND1 COL4A1 IFITM3 TSPYL2 RPL38 EVA1B UQCRB SERPINF1 C3 IER2 PDLIM4 BTG1 KDELR1 AKAP9 LMCD1 PPP1R14B MYDGF ARGLU1 COX6C RPL17 TLE5 TMEM45A ADRA2C ANTXR1 CUX1 EDF1 KDELR2 EEF2 TRIB1 SOX4 DDX5 BTF3 CFL1 RPS25 PTGDS PRSS23 CLTB SPON2 TPI1 COL6A2 KLF2 COL3A1 CEBPB MT-ND5 TXN TPT1 CALM1 ANXA2 RPL36A MFGE8 TFRC NSA2 PLAT NR2F1 MGST1 MACF1 CCL5 C11orf96 CTSK IGFBP1 PRDX5 RBIS RPS3A DYNLL1 S100A16 HNRNPH1 FERMT2 RPL21 SEPTIN7 PTPRC LGALS3 RAB13 MXRA7 HLA-A RPS4X YWHAQ UQCRH RPS9 F3 CPXM1 ACTG1 SON TSC22D3 BSG SLC38A2 RPL29 CHCHD10 MTCH1 WNT4 KMT2E S100A10 PFDN5 DBI CCN2 VCAN SPCS2 APOC1 TUBA1B VIM SSR4 EEF1G BRI3 CLTA SLC25A6 THBS1 NAA20 IGFBP2 WTAP MCL1 HSPA5 SLPI CCL4 BST2 HLA-B RPS14 NBL1 EIF5A IGFBP7 TACC1 MXRA8 ZFP36L2 SELENOM GRN MRPS6 NUPR1 PSMB1 CLIC1 PLIN2 MDK GADD45B COL15A1 KRT19 UBC PRDM1 MAP1LC3B RPL22 SDF2L1 NME2 MT-CYB MMP11 GPX3 RACK1 TUBB4B RAN MTDH C19orf53 EFHD1 RPS2 TRA2B RBP1 RPS3 IFITM2 CXCL2 RPS17 APOD CD151 TUBA1C RHEB CCDC71L MARCKSL1 ARID5B GADD45A PSMD8 RPS29 CCN1 LITAF CD81 SEC61B MYL9 MT-ND4 RPS26 GNAS TWIST1 CTSB ACTB LRPAP1 CD24 RPS18 MAP1LC3A RPL12 TMED9 AXL PCBP1 MBNL1 RPL18A SRM IFI16 LGALS1 TMSB4X TWIST2 RPS7 PRLR GAPDH CIRBP H3-3A SEC61G TUBB RPL28 TPM1 UBB GPX4 TPST1 SPRR2F ARPC3 WSB1 ADIRF SEC61A1 FKBP1A TPM4 ADAMTS9 NID1 NAMPT PFN1 ARF4 PPP1R15A RPL4 ATP5F1D VMP1 CRYAB PDLIM2 SPARC SERPINH1 JUN CCT3 RABAC1 PRMT1 CCDC85B RPL31 TUBA1A RPS19 SERP1 SPSB1 CXCL14 S100A11 IGF1 MT-CO2 CALU CDKN1A ZNF331 NR4A2 CREM SOD2 AREG ARC SERPINE1 DUSP1 CARHSP1 CXCL8 RNH1 P4HB DDX3X IER3 EMP3 LRRC59 PNRC1 RAC1 RPL3 MAP2K2 HBA1 PSMA7 YBX1 HM13 EMILIN2 NDUFB11 RPL15 TIMP3 GNB2 EMP1 HNRNPU MT1X COMMD6 CYSTM1 PRDX1 MT-ND4L RBM39 INAFM1 TIMM13 PGLS MT2A TMSB10 GADD45G HMGB1 FAM177A1 S100A13 PCOLCE LMAN2 EEF1A1 ARPC2 CLEC2B COPE CCNL1 TSPO SCGB2A1 NDUFS5 TGM2 SLC2A1 ATP5F1C NFIA WFDC2 HTRA1 RPL13 NAP1L1 FKBP2 ISLR ANKRD12 RCN1 MYL6 NPW PAEP CRISPLD2 RPL11 HDLBP PLPP1 FBLN1 BTG3 CST3 RPL19 RHOC CLDN4 MT-ATP8 NR4A1 DKK1 HNRNPA2B1 PPP1R14A PDLIM1 HSPB1 EZR MICOS13 CALB2 RPL7A GNLY NFKBIZ CHCHD2 FBLN2 DAD1 IGFBP3 PDIA6 TNFRSF12A DDX17 XBP1 RPS21 RPS5 SERTAD1 HBB IGFBP5 RPL8 ATP6V0E1 FTH1 LUM NPC2 RAMP1 PERP TMEM37 NOP53 SERF2 RPL10 RPL7 MPST ZFP36 HLA-E RPS27 SELENOP RPL23 SEC11A OSTC ULK4 TOMM7 LEFTY2 PTMS TGFB1I1 FTL PDIA3 ADISSP RGS1 CLMP ELOB DDIT4 SRSF5 C1R SLC3A2 RASD1 YIF1A FOS MT1E N4BP2L2 PSMB5 CFD C1QTNF6 ITLN1 RPS20 CKB RPLP0 SPARCL1 PRXL2A TCIM IGFBP4 CD248 S100A6 NFKBIA DST AP2M1 MRPL51 NUCKS1 DCN APCDD1 MANF TRIOBP CRIP1 GUK1 RND3 BASP1 GSTP1 CCDC80 PPIB MYL12B HSPA1A SPTBN1 APOE PIM3 KRT10 CD63 TUFM ARF1 MZT2B SMTN ANXA5 THY1 MT-CO3 ATP5F1B MMP2 TNFAIP2
Column: 41467_2026_74593_MOESM4_ESM.xlsx-S_Data_2-Unnamed_8

Genes (463): BST2 CLMP CYBA RPS5 ARPC5 HSPH1 CLEC2B TSC22D3 TWIST1 ENG PDLIM4 ARF4 TXN RPS2 LGALS3 CXCL3 COX6C RPS18 SOX17 ATF3 RAB31 SOX4 DNAJB1 UQCR10 HSPA6 TMEM260 EIF4E EEF2 GADD45A RHOB ARC SERPINH1 ANXA5 H3-3B RPL18A SORL1 MYC ADRA2C SMIM22 HES1 EPCAM EMP3 IGF1 KLF4 RPL37 MXRA7 NID1 OSR2 BHLHE41 PIGR GJA1 MANF MMP2 TGFB1I1 SCGB1D2 CD83 BTG3 ADAMTS5 CD151 INSR FOSB SCGB2A1 THBS1 EHF P4HB JUND ELAPOR1 S100A11 COTL1 GADD45G MT-ND4L MRPS6 RPS27 OSTC COL6A2 ELF3 STARD10 DNAJA1 THSD4 PXDN BAG3 EFEMP1 MAP1LC3B RPL8 SNRPB PDLIM1 SPARC RPS7 TPM2 RPL38 RAB13 FBLN2 SORD DST EIF1 GPX3 RAMP1 RBBP6 DEPP1 MT-ND5 LCN2 DAXX SLC39A8 VCL TGM2 FBLN5 TNFRSF12A PNRC2 FOS FOLR1 CTSB WTAP PLAT RPL10 TCEAL4 PTMA SMDT1 CCDC71L COL6A1 IER2 TUBA1A TPT1 ATP6V1C2 SPSB1 NBL1 LDHA KLF6 ADAMTS1 RPL28 LAPTM4A KDM6B CXCL1 IRS2 KRT18 CTSL COL15A1 CFL1 SCGB3A1 THY1 CALU PSMA7 SLC25A37 EVA1B RPS19 EZR CRYAB RAC1 APOD COL4A2 RPS21 HSP90AB1 TIMP3 RPL13A EEF1B2 CD74 TNFAIP2 TCEAL9 C11orf96 TOB1 IGFBP7 S100A2 RPLP0 LUM PPIB SAT1 TUBB6 C1QTNF6 RPS26 PIM1 APOE TIMP2 HSPA8 SLC5A3 H2AZ1 ATP5IF1 SRM MUC1 RPS14 CITED2 SERPINE1 TPM1 LTF CDKN1C ARPC2 CALR CXCL8 RAP1B NDUFC1 NR2F2 RABAC1 RORB MGST1 WFDC2 APCDD1 EEF1G PSMD8 AEBP1 SPINT2 JUNB CARHSP1 ZYX KDELR2 CYB5A PKM CAVIN1 PAM C1R SEC61B DYNLL1 APOC1 MFGE8 CEBPB CDC42 RPS8 COL1A1 UBC GPRC5A ATP5F1E AKAP13 CD59 CD81 RCAN1 MSX1 PNRC1 SGK1 CPXM1 RACK1 WNT4 LIMS1 MAP1B RPL7 CLU DCN EIF1AX LMNA FILIP1L EIF1B SPARCL1 CXCL14 IGFBP1 MDK RPL29 SLC51B LITAF DMKN ATP5ME PLPP1 EGR1 ACTG1 HSPA5 PRLR RTN4 C19orf33 FOXO1 HBA2 NFKBIA TBX3 PMP22 KRT8 RPSA ASRGL1 PPP1R15A RPS28 ACTN1 IGFBP6 RPL13 LGALS1 ADIRF TUBA1B ABL2 RBP1 CALD1 POLR1F EIF4A1 AXL CCN1 EMP1 RPL34 INAFM1 IGFBP2 IER3 PRDM1 MCL1 DEFB1 VASN ARID5B SOD2 MXRA8 PPP1R14B ISLR SLPI VCAN LEFTY2 MT-CYB MT-ND3 NAP1L1 ZFAND5 RASGRP2 NUPR1 CLIC1 DKK1 EIF5A NME2 S100A13 COL3A1 MYL9 ZBTB20 PTGDS TMEM37 SOCS3 GEM TPM4 CSTB HBA1 EIF4A3 MTCH1 ZFP36 TUBB RPS3 FUS LTBP4 IGFBP4 HTRA1 RRAD MT-CO3 MYDGF ADISSP MTDH PTGS2 MT2A HAND2 DUSP1 FERMT2 PHLDA1 MYADM TNFAIP3 HLA-DRA JUN ADAMTS9 RPL17 GNLY CAPS C1S TRH CLIC4 FXYD3 HLA-DRB1 GABARAPL1 S100A16 RPS25 YWHAQ TMSB4X SSR3 BSG SSR2 CRISPLD2 SERPING1 PALLD RPS29 COL4A1 ITGB1 RNASEK RASD1 PTN KANK2 ZEB1 RPL7A PDIA6 SLC3A2 FKBP1A RAN CD9 TOMM7 PLIN2 CD44 ACTA2 NFIL3 LMCD1 CD248 PPDPF GPX4 MAP4 FBN1 COX7C FLNA ANTXR1 PDLIM2 AGR2 CCDC85B PRR15 RNH1 NFKBIZ B2M ITGA6 SELENOS CUX1 ST6GALNAC1 PAEP RPL22L1 MRPS24 F3 CFD CAV1 RCN1 RNASET2 TFF3 ALDH1A2 TUBA1C CLDN10 ULK4 SLC2A1 HSPA1A MORF4L2 GAS1 IGFBP5 SELENOP PCOLCE EMILIN2 BASP1 RND3 NAMPT RPS17 ETS2 CCL4 MT-ND4 TRIB1 PPP1R14A SPON2 SELENOM STMN1 NPW SMTN TMSB10 MMP11 UQCRB SPRY1 TMEM45A AKAP12 HMGN1 TAGLN VIM SERPINF1 TUBB4B CD63 ACTB HBB TWIST2 ANXA1 RPL18 YBX3 SERTAD1 MGP MUC5B PDGFRA RHEB MAP3K8 CNN1 IGFBP3 SPHK1 LRPAP1 RPL12 LDHB CTSK
Column: 41467_2026_74593_MOESM4_ESM.xlsx-S_Data_2-Unnamed_9

Genes (647): HLA-DRA MYDGF GALNT4 CADM1 MYL9 HOMER2 JUND DKK1 COX6C EHF RRAS RPL17 FSTL1 EZR COL6A2 MT-ND4 CEBPB HSPB1 RPL18A PA2G4 DUSP1 JUP ANTXR1 KANK2 CCDC80 HSPA6 HMGB2 PRR15 S100A13 RAMP1 MT-CO3 SCNN1A RRAD PCBD1 HAND2 RORB JUNB CAVIN1 NPDC1 CD99 PDLIM2 CLU KLF4 LAPTM4A NPAS3 APOC1 RASGRP2 PLAT ATP5MC2 RACK1 EFEMP1 PLPP1 PTN KRT8 FNDC3B EDN1 LIMS1 MCCC2 CXCL3 C19orf33 SERINC5 TGFB1I1 CRIP1 ELAPOR1 CD63 MFGE8 TMBIM6 NFIA ZMYND8 PPIB ADAMTS6 BTG2 HTRA1 HINT1 CD47 BHLHE40 AKAP12 EIF4A1 KLF6 SORBS2 SEPTIN2 RBM47 SET RPL18 CUX1 AMD1 SRGAP3 USP53 ALDH1A2 RPL13 TM4SF1 EMILIN2 DSP AFDN MFSD2A DCN GATA2 PNRC1 ATP1B1 COL6A3 IER2 ESR1 CLEC2B NUPR1 ANXA5 RPL10 RABAC1 MAP2K6 SMAD9 PKM COX7C NEDD9 INSR PRLR DLX5 DSTN HMGA1 CNDP2 RAB25 CRISPLD2 PERP ATP5ME CCN2 MANF SSR2 RPL21 NFKBIZ TPM2 LUM SLC40A1 GAPDH RPS6 FBLN5 MXRA7 SERPINA5 ACTB TRH LMCD1 FNBP1L EEF1E1 F11R SERINC2 SERBP1 HMGB1 CCDC71L SPRY1 TACSTD2 MT-ND4L CST3 COL1A1 SLC25A6 MGP CAV1 TBX3 RAB11FIP1 KRTCAP2 CTSK PRDX5 NET1 IFI27 MPZL2 AREG GGCT RNH1 NME2 ACTA2 GAS1 CCND1 SGK1 LITAF TMA7 TLE5 C11orf96 RPS3 ABL2 NUCLEOLIN PDGFRA BTG1 B2M PAEP HMGN3 HNRNPA3 PHLDA1 AP2M1 ITGA6 ZYX WTAP TUBB6 PRSS23 IGF1 PHACTR4 FBLN1 TPD52L1 EID1 CD46 MSX2 FBLN2 PLCB1 ANXA1 PPP1R14A F3 OSTC S100A6 HNRNPU OCIAD2 AKAP19 CRYAB LAPTM4B RPS18 PMP22 COL6A1 EEF1G OGN COL4A2 SNRPF NUCKS1 FERMT2 CD9 CP TRMT9B TUBA1A CYBA ABRACL MT1G MYL6B EIF1B CSRP1 CKS2 DMKN TIMP3 HMGN1 LDLR SLC26A2 IGFBP2 MMP7 RPL23 APOE RND3 DCDC2 HMGN2 RAP1B TPM3 SPON2 MECOM DSG2 PAPOLA TCIM LGALS3 UQCR10 CLDN10 MUC16 PRDM1 GALNT7 CTNND1 JUN HNRNPK NPC2 NR2F2 YBX1 LTBP4 ZFHX3 TWIST1 EFHD1 SERPING1 HSPD1 NASP TNFRSF10B SARAF PGR SINHCAF MAP1LC3A PKP4 NBL1 HMGCR SOX9 TIMP2 UGT2B7 FLNA MMP26 GEM KRT17 FKBP1A MAP1LC3B SRP14 C1R GUK1 LMAN1 MT-CO2 EVA1B TPM1 SH3BGRL3 HSPH1 MRPL33 SERPINA1 LCN2 RPS9 SERPINF1 HSPA1B AXL CRIP2 SERPINH1 RARRES2 SEC14L1 FCGRT ZNF592 EGR1 ARPC2 KRT19 MT2A RPL36A ELP3 SFN MTCH1 INAFM1 ADIRF RPL4 ACSL5 ITM2B PFDN5 CLDN7 WFDC2 RPS13 RPS4X CDKN1C EIF3A PKIG H3-3A TWIST2 CALD1 PLAUR ARID5B AGR2 MSX1 ATP5MK SH3YL1 SPATA13 FXYD3 TUBA1C LY6E CTSL FTL HBA2 EIF1 CLDN3 PIGR RBP1 TFPI2 DYNLL1 SPDEF GPNMB FTH1 TMSB4X TSTD1 YBX3 WNT4 SPARC MYL6 RPS29 CLDN4 KRT18 HERPUD1 CD2AP HSPB6 PPA1 ITGB8 CA12 STMN1 CNN1 ZEB1 APCDD1 HSP90AA1 DNAJC15 CCN1 CAPS SOX4 CD44 CD81 XPR1 COL3A1 CANX PXDN CITED2 PODXL CFD ATP1A1 FBN1 VAMP8 TMEM37 PAX8 TGIF1 PCOLCE GADD45A LIF UGCG KRT10 CCNI H4C3 LGMN ZC3HAV1 HBB HES1 THY1 GCLC ARC MUC1 MED24 CXCL2 SCGB1D2 VCAN TNFRSF12A OSR2 CD59 NDUFA7 SOX17 RBM25 SLC25A5 PNN BASP1 PRXL2A PPIA STX18 RPS17 RPS21 EFEMP2 SSR4 BRD2 MT-ND2 EPHA2 MZT2B SMTN PPP1CB LDHB SHROOM3 ETS2 VIM GJA1 ANXA4 GSTP1 TMEM45A KLF5 ADRA2C TCEAL7 S100A14 NOPCHAP1 CXCL14 PPP1R15A IGFBP3 WDR77 PPP1R14B LSM7 ASRGL1 CPXM1 RGCC ALCAM COL4A1 CLIC1 RPL36AL GTF2I PTGDS TMEM123 GPX4 SERTAD1 TMSB10 SEMA3B THSD4 APOD RPL19 OXR1 RPS27 HLA-DRB1 LRPAP1 SLC47A1 SELENOM FKBP2 LAMC2 PTMS SLPI MXD1 ID2 S100A4 MMP2 SAT1 NFKBIA CYB5A EEF1D DEFB1 CHCHD10 CCDC146 SLC34A2 ENO1 PAPSS1 DDX17 RPL23A HNRNPDL THBS1 RPL8 CPM RNASET2 SRRM1 TIMP1 MT-ATP8 RPL29 KLF10 TES MT-CO1 RAB31 DNAJC10 ERRFI1 SLFN5 GADD45B ADAMTS5 TRA2B VASN TKT ISLR HNRNPA2B1 LGALS1 HMGCS1 PCDH7 EPCAM RPL27 TAGLN TNFSF10 HSPA5 ANAPC4 TRIB1 SPINT1 BRI3 MIF PHLDA2 RESF1 CXADR EPB41L2 RPS26 IGFBP4 SERPINE1 PDLIM4 IHH HSP90AB1 DUSP2 B4GALT1 PSMA6 IGFBP6 PLIN2 TCEAL4 IRF6 MT-ND3 HSPE1 TSPAN1 NOP53 SELENOP FOSB CD74 CLIC4 C12orf57 NPW TPT1 SCGB2A1 UQCRQ ULK4 RPS5 GCNT1 MFAP4 ID3 TAF1D IGFBP1 MGST2 ATP6V0C SPINT2 GSN PLPP2 EFNA1 VMP1 PPP1R9A LGR5 CLMP ADISSP ARGLU1 GADD45G CDH1 SYNGR2 EIF5B C1QTNF6 COL1A2 RASD1 RPL39 TXN NDUFC1 RPS2 AEBP1 SLC25A36 RPL13A IER3 EMP1 SPARCL1 SDC4 BIRC3 ATP5F1E NID1 MTDH CAVIN3 NDUFC2 RPS16 HOXB7 PAM PMAIP1 HSP90B1 IFITM3 SEMA5A ELF3 ATP5IF1 EEF2 PFKFB3 PABPN1 CD24 CCDC85B TPI1 PRRC2C ABHD11 ACTG1 KRT7 ATP5MC3 MIDN MICOS10 COL15A1 GNLY TOMM6 GABRP LEFTY2 TMEM101 IGFBP5 NHERF1 CMTM6 C1S CD248 MXRA8 ADAM28 MRPS6 EMP3 SOCS3 TSC22D1 HBA1 TGM2 MIA2 FRMD4B GYPC IGFBP7
Column: 41467_2026_74593_MOESM4_ESM.xlsx-S_Data_2-Unnamed_10

Paper: PMC13483867 (part 2 of 2)
